Gene lists read by software from the paper's tables and supplementary files (Rummagene). Names were converted to human gene symbols, whatever the organism studied; row order is not kept.

Genes (6): TNFRSF1A TBX6 RCOR1 TNFAIP8 CD40 TRAF3
Column: mmc1.docx-0-Proximal_gene; mmc1.docx-7-MS_risk_loci_1

Genes (7): TRAF3 TBX6 RCOR1 CD40 TNFRSF1A TNFAIP8 RPL30
Column: mmc1.docx-2-Gene

Genes (4): TNFRSF1A TBX6 CD40 TNFAIP8
Column: mmc1.docx-5-Proximal_gene

Paper: PMC8426200
